Paper: PMC10798961
Source: Rummagene, which extracts columns of genes from supplementary tables. Genes are given as human symbols even where the study used another organism, and not in the table's order.

Column: 41467_2024_44873_MOESM6_ESM.xlsx-Figure_1e-Unnamed_7
Genes (2264): AAK1, AATF, ABCA1, ABCB9, ABCG1, ABHD14A, ABHD14B, ABHD15, ABI1, ABI3, ABLIM1, ABRACL, ABT1, ACAA2, ACAP1, ACAP2, ACD, ACOT7, ACP1, ACSL5, ACSM3, ACTB, ACTG1, ACTN4, ACTR1A, ACTR2, ACTR3, ADA, ADARB1, ADD1, ADD3, ADGRE5, ADH5, ADM, ADSL, AEBP1, AFF3, AFMID, AGTRAP, AHNAK, AIF1, AIG1, AIM2, AKAP13, AKAP19, AKIRIN1, AKIRIN2, AKNA, AKR1B1, AKR7A2, AKT2, ALDH16A1, ALDOA, ALG2, ALKBH7, ALOX5AP, AMD1, ANAPC15, ANAPC16, ANAPC5, ANKRD10, ANKRD11, ANKRD13A, ANKRD28, ANKRD36, ANKRD36B, ANKRD37, ANKRD44, ANP32A, ANP32B, ANP32E, ANTXR2, ANXA1, ANXA11, ANXA2, ANXA5, ANXA6, AP1B1, AP1G2, AP1M1, AP1S2, AP2S1, APBB1IP, APBB2, APEX1, APH1A, APMAP, APOBEC3C, APOBEC3G, APTX, AQP3, ARAP2, ARF3, ARF4, ARF5, ARF6, ARGLU1, ARHGAP15, ARHGAP17, ARHGAP25, ARHGAP30, ARHGAP4, ARHGAP45, ARHGAP9, ARHGDIA, ARHGDIB, ARHGEF1, ARHGEF6, ARHGEF7, ARID3B, ARL4A, ARL4C, ARL6IP1, ARL6IP4, ARL6IP5, ARLN, ARMCX3, ARMH1, ARPC1B, ARPC2, ARPC3, ARPC4, ARPC5, ARRB2, ARRDC2, ARRDC3, ARSA, ASAH1, ASF1B, ASS1, ASXL1, ATAD2B, ATF3, ATF4, ATF5, ATF7IP2, ATG12, ATG2A, ATOSA, ATOX1, ATP1A1, ATP2A3, ATP2B1, ATP2B4, ATP5F1A, ATP5F1B, ATP5F1C, ATP5F1D, ATP5F1E, ATP5MC2, ATP5ME, ATP5MF, ATP5MJ, ATP5MK, ATP5PB, ATP5PD, ATP5PO, ATP6AP1, ATP6AP2, ATP6V0B, ATP6V0C, ATP6V0D1, ATP6V0E1, ATP6V1B2, ATP6V1F, ATP6V1G1, ATP6V1H, ATP8A1, ATRAID, ATRX, ATXN1, ATXN7, B3GNT2, B4GALT1, B4GALT3, B4GALT7, BACC1, BACH2, BAG3, BANF1, BANK1, BATF, BAX, BAZ1A, BAZ1B, BBC3, BCAP29, BCCIP, BCL2, BCL2A1, BCL2L11, BCL3, BCL7A, BCL7B, BCLAF1, BCOR, BECN1, BEX2, BEX5, BHLHE40, BHLHE41, BIN1, BIN2, BIRC3, BIRC5, BLK, BLNK, BLOC1S1, BLOC1S2, BLVRA, BMI1, BMP3, BMP6, BMP8B, BNIP2, BNIP3L, BORCS7, BPTF, BRK1, BRWD1, BSCL2, BST2, BTF3, BTG1, BTK, BUB3, BUD23, BZW1, C11orf24, C11orf58, C11orf98, C12orf75, C15orf61, C1D, C1QBP, C1orf162, C2, C22orf39, C9orf78, CACYBP, CADPS2, CALHM6, CALM1, CALM2, CALM3, CAMK1D, CAMK2D, CAMK4, CAMLG, CANX, CAP1, CAPG, CAPN1, CAPN2, CAPZA1, CAPZA2, CAPZB, CARD11, CARHSP1, CASC3, CASP10, CASP4, CAT, CBLB, CBX3, CBX5, CCAR1, CCDC112, CCDC12, CCDC144A, CCDC167, CCDC174, CCDC191, CCDC25, CCDC28A, CCDC59, CCDC6, CCDC69, CCDC85B, CCDC88A, CCDC91, CCL3, CCL4, CCL5, CCNA2, CCNB1, CCNB2, CCND1, CCND2, CCND3, CCNI, CCPG1, CCR10, CCR7, CCSER2, CCT2, CCT5, CCT6A, CD19, CD2, CD200, CD22, CD24, CD247, CD27, CD320, CD37, CD38, CD3D, CD3E, CD3G, CD40, CD44, CD47, CD5, CD52, CD53, CD55, CD59, CD6, CD63, CD69, CD7, CD72, CD74, CD79A, CD79B, CD81, CD82, CD83, CD8A, CD8B, CD9, CD96, CD99, CDC123, CDC20, CDC25B, CDC37, CDC40, CDC42, CDC42SE2, CDCA4, CDCA5, CDCA7, CDCA7L, CDCA8, CDK1, CDK11A, CDK14, CDK17, CDKN1A, CDKN2A, CDKN2AIP, CDKN2D, CDT1, CDV3, CEBPZ, CEBPZOS, CELF2, CENPF, CENPH, CENPK, CENPM, CENPN, CENPU, CENPW, CENPX, CFAP20, CFAP68, CFAP96, CFL1, CFL2, CFLAR, CGGBP1, CHAF1A, CHCHD10, CHCHD2, CHCHD3, CHD2, CHD3, CHD9, CHIC2, CHID1, CHMP1A, CHMP1B, CHMP2B, CHPF, CHPT1, CHRAC1, CHTF8, CHURC1, CIAO2A, CIAO2B, CIB1, CIITA, CIRBP, CISH, CITED2, CKAP2, CKAP4, CKS1B, CKS2, CLDND1, CLEC2B, CLEC2D, CLEC7A, CLIC1, CLIC4, CLMB, CLN6, CLPTM1L, CLSPN, CMC1, CMC2, CMPK1, CMTM3, CMTM6, CMTM7, CNN2, CNOT1, CNOT2, CNOT7, CNOT8, CNPPD1, CNPY2, CNPY3, CNST, CNTN5, CNTRL, COBLL1, COLGALT1, COMMD3, COMMD6, COMMD7, COMT, COPB2, COPS3, COPS4, COPS8, COPS9, COQ7, COQ8A, CORO1A, CORO1B, COTL1, COX14, COX19, COX4I1, COX5A, COX6A1, COX6B1, COX6C, COX7A2, COX7B, COX7C, COX8A, CPEB4, CPNE1, CPNE5, CPSF6, CRACR2B, CRCP, CREB3, CREB3L2, CREG1, CREM, CRIP1, CRTC3, CRY2, CRYBG1, CS, CSK, CSNK1D, CSNK2B, CST3, CST7, CTCF, CTDSP1, CTHRC1, CTNNBL1, CTSC, CTSF, CTSW, CUL4A, CUTA, CWC15, CXCR3, CXCR4, CXCR5, CXXC5, CYB561A3, CYB5B, CYB5R3, CYB5R4, CYBC1, CYCS, CYFIP2, CYLD, CYRIB, CYTH1, DAD1, DAXX, DAZAP2, DBI, DBNL, DCAF11, DCAF7, DCK, DCLRE1C, DCP2, DCTN3, DCXR, DDAH2, DDIT3, DDIT4, DDOST, DDX21, DDX27, DDX39A, DDX39B, DDX3Y, DDX46, DDX5, DDX54, DECR1, DEK, DENND1C, DENND2C, DENND2D, DENR, DERL2, DERL3, DGKA, DGKD, DGUOK, DHFR, DHX15, DHX30, DHX9, DIDO1, DKK1, DLD, DMAC2L, DNAJA1, DNAJA2, DNAJB1, DNAJB14, DNAJB4, DNAJB9, DNAJC1, DNAJC15, DNAJC7, DNAJC8, DNAJC9, DNASE2, DNMT1, DOCK10, DOCK2, DOCK8, DOK2, DOP1B, DPYD, DR1, DRAM2, DRC9, DRG1, DRG2, DST, DSTN, DTNBP1, DTYMK, DUSP1, DUSP10, DUSP11, DUSP2, DUSP22, DUSP4, DUSP5, DUT, DYM, DYNC1LI1, DYNC2I2, DYNLT1, E2F1, EAF2, EAPP, EBF1, EBP, ECHDC1, EDF1, EDNRB, EEF1A1, EEF1E1, EFHD2, EHD1, EHMT1, EIF1, EIF1AY, EIF1B, EIF2AK3, EIF2AK4, EIF2S3, EIF3D, EIF3E, EIF3F, EIF3H, EIF3I, EIF3K, EIF3L, EIF3M, EIF4A1, EIF4E2, EIF4EBP2, EIF4G2, EIF4H, EIF5A, EIF6, ELAVL1, ELF1, ELL2, ELMO1, ELOB, ELOC, ELOVL1, ELOVL5, ELP5, ELP6, EMB, EMC6, EML4, EMP3, ENO1, EOLA1, EPB41, EPC1, EPHA6, EPRS1, EPS15, ERCC3, ERGIC3, ERH, ERICH1, ERLEC1, ERN1, ERP29, ERVK3-1, ESD, ESR1, ETNK1, ETS1, ETV6, EVL, EWSR1, EZH2, EZR, F12, FAAH2, FAAP20, FABP3, FABP5, FAM107B, FAM111A, FAM133B, FAM13B, FAM162A, FAM174A, FAM32A, FAM53B, FAU, FBP1, FBXO32, FBXO7, FBXW7, FCER2, FCMR, FCRL1, FCRLA, FDFT1, FEN1, FERMT3, FGD3, FGFBP2, FGFR3, FGR, FIP1L1, FKBP11, FKBP1A, FKBP2, FKBP3, FLNA, FLOT2, FLT3LG, FNBP1, FNDC3B, FNTA, FOSB, FOXO3, FOXP1, FOXRED1, FRG1, FRZB, FTH1, FTL, FUS, FXR1, FYB1, FYN, FYRD1, G3BP2, GAB1, GABARAP, GABARAPL2, GADD45A, GALNT2, GAPDH, GAS2, GAS6, GATA3, GBP2, GBP4, GBP5, GCC2, GDI2, GEM, GGA2, GGCT, GGNBP2, GHITM, GID8, GIMAP1, GIMAP4, GIMAP5, GIMAP7, GINS2, GIT2, GLA, GLCCI1, GLIPR1, GLIPR2, GLO1, GLOD4, GLRX3, GLUL, GMFG, GMNN, GMPS, GNA13, GNAI2, GNB2, GNG2, GNG5, GNLY, GNPTAB, GOLGA7, GOLGB1, GPAA1, GPATCH3, GPCPD1, GPR160, GPR18, GPR183, GPR65, GPRC5D, GPS2, GPSM3, GRAP2, GRB2, GRINA, GRK2, GRSF1, GSTK1, GSTO1, GSTP1, GTF2I, GTF2IRD2B, GTF3A, GTF3C6, GUCD1, GZMA, GZMB, GZMH, GZMK, GZMM, H1-10, H1-3, H1-4, H1-5, H2AC13, H2AC14, H2AZ1, H2AZ2, H3-3A, H3-3B, H4C3, HADHA, HAUS1, HAX1, HBB, HCK, HCLS1, HCST, HDAC1, HDAC2, HDIP1, HDLBP, HECTD1, HELLS, HENMT1, HERC1, HERPUD1, HERPUD2, HGF, HIF1A, HINT1, HIP1R, HIPK2, HLA-C, HLA-DMA, HLA-DMB, HLA-DOA, HLA-DPA1, HLA-DPB1, HLA-DQA1, HLA-DQB1, HLA-DRA, HLA-DRB1, HLA-DRB5, HLA-E, HLA-F, HM13, HMCES, HMG20B, HMGA1, HMGB1, HMGB2, HMGB3, HMGN1, HMGN2, HMGN3, HNRNPA0, HNRNPA1, HNRNPA2B1, HNRNPA3, HNRNPC, HNRNPD, HNRNPDL, HNRNPF, HNRNPH3, HNRNPK, HNRNPL, HNRNPM, HNRNPR, HOMER3, HOOK3, HOPX, HP1BP3, HPRT1, HSD17B10, HSH2D, HSP90AA1, HSP90B1, HSPA13, HSPA1A, HSPA1B, HSPA5, HSPA6, HSPB1, HSPD1, HSPE1, HSPH1, HVCN1, HYOU1, IAH1, ICAM3, ID1, IDH3B, IFI27, IFI30, IFI6, IFIT1, IFITM1, IFITM2, IFT22, IFT25, IFT57, IGBP1, IGF1, IGFBP7, IGFLR1, IKBKE, IKZF1, IL10RA, IL17RA, IL21R, IL2RB, IL32, IL4R, IL5RA, IL6R, IL6ST, IL7R, ILF2, ILK, IMMT, IMPDH2, ING3, INO80E, INPP5D, INPP5K, INTS10, IQCB1, IQGAP1, IQGAP2, IQSEC1, IRAG2, IRF2, IRF8, ISCU, ISG15, ISG20, ISLR, ISY1, ITFG2, ITGA4, ITGA8, ITGAE, ITGB1, ITGB1BP1, ITGB2, ITGB3BP, ITGB7, ITK, ITM2C, ITPA, IVNS1ABP, JAK1, JARID2, JAZF1, JCHAIN, JMY, JPT1, JUN, JUNB, JUND, JUP, KANSL2, KAT8, KCNAB2, KCNK7, KCNN3, KDELR1, KDELR2, KDM2B, KDM4C, KDM5A, KDM5B, KDM6B, KHDRBS1, KIAA1217, KIF2A, KIF5B, KIN, KLF10, KLF13, KLF2, KLF3, KLF4, KLF6, KLHDC3, KLHDC4, KLHL14, KLRD1, KLRK1, KPNB1, KRR1, KRT10, KRTCAP2, KTN1, LAIR1, LAMP1, LAMP3, LAMP5, LAMTOR4, LAMTOR5, LAPTM5, LARP7, LASP1, LAT, LAT2, LAX1, LBH, LBR, LCK, LCP1, LCP2, LDHA, LDHB, LDLRAD4, LEF1, LEKR1, LEPROTL1, LGALS1, LGALS9, LHPP, LIAS, LIG1, LIMD2, LIME1, LITAF, LMAN1, LMAN2, LMBRD1, LMNA, LMNB1, LMO4, LOC102723407, LOC102724594, LOC102724971, LPGAT1, LPIN2, LPXN, LRIF1, LRPAP1, LRRFIP1, LRRN1, LSM12, LSM14A, LSM2, LSM3, LSM4, LSM6, LSM7, LSM8, LSP1, LSR, LST1, LTAP1, LTB, LTV1, LUC7L, LY86, LYAR, LYN, LYRM2, LYSMD2, LYST, M6PR, MACF1, MACROH2A1, MAD1L1, MAD2L1, MAD2L2, MAF1, MAGOH, MAL, MAN2A1, MANBA, MANF, MAP3K8, MAP4K1, MAP4K2, MAP4K4, MAPK1, MAPK1IP1L, MAPRE1, MAPRE2, MARCKSL1, MAT2B, MATK, MAX, MBD4, MBNL1, MBP, MCL1, MCM2, MCM3, MCM4, MCM5, MCM6, MCM7, MCRIP1, MCRS1, MCUB, MDH2, MDK, MDM2, MDM4, MEA1, MEAF6, MED10, MED15, MED28, MED30, MED4, MEF2C, MEI1, MESD, METTL21A, METTL26, MFF, MFNG, MGAT1, MGAT2, MGAT4A, MGMT, MICOS13, MICU2, MID1IP1, MIDN, MIEN1, MIER1, MIIP, MIS18BP1, MKI67, MKNK2, MKRN1, MLEC, MLF2, MLLT3, MME, MOB1A, MOB3A, MOB4, MORF4L1, MORF4L2, MOXD1, MPC2, MPG, MPP1, MPZL3, MRPL10, MRPL11, MRPL13, MRPL16, MRPL27, MRPL28, MRPL37, MRPL47, MRPL52, MRPL55, MRPL9, MRPS10, MRPS2, MRPS24, MRPS35, MRPS6, MS4A1, MSH6, MSL3, MSN, MT-ATP6, MT-ATP8, MT-CO1, MT-CO2, MT-CO3, MT-CYB, MT-ND1, MT-ND3, MT-ND4, MT-ND4L, MT1E, MT1X, MT2A, MTCH2, MTDH, MTF2, MTHFD2, MTMR6, MTPN, MTSS1, MX1, MYADM, MYBL2, MYC, MYD88, MYDGF, MYEOV, MYH9, MYL12A, MYL12B, MYL6, MYLIP, MYO1C, MYO1F, MYO1G, MYO6, MZB1, MZT1, MZT2A, N4BP2L1, N4BP2L2, NAA10, NAA16, NAA38, NACA, NAMPT, NANS, NAP1L1, NAPG, NASP, NBDY, NBEA, NCAM1, NCAPD2, NCAPD3, NCAPH, NCBP3, NCF1, NCF4, NCKAP1L, NCLN, NCOA4, NCOR1, NCOR2, NCR3, NDE1, NDNF, NDUFA10, NDUFA11, NDUFA12, NDUFB1, NDUFB10, NDUFB2, NDUFB8, NDUFS5, NDUFS8, NEB, NEDD8, NEIL1, NENF, NEU1, NFATC1, NFATC2, NFATC3, NFIA, NFKB1, NFKBID, NFKBIZ, NFYC, NHERF1, NIBAN3, NICOL1, NIN, NIP7, NIPSNAP2, NKG7, NKIRAS1, NLRC5, NME3, NMRK1, NOB1, NONO, NOP53, NOSIP, NPC2, NPDC1, NPM1, NQO2, NR1D1, NR3C1, NR4A1, NRM, NRROS, NSA2, NSD1, NSD2, NSMCE1, NSMCE4A, NT5C, NT5C2, NT5C3A, NUAK2, NUB1, NUBP2, NUCKS1, NUCLEOLIN, NUDT1, NUDT16L1, NUDT21, NUDT5, NUP58, NUP88, NUSAP1, NUTF2, NXT1, OAZ1, OCIAD2, OFD1, OPN3, ORAI1, OS9, OSBPL8, OSGEP, OSTF1, OTUB1, OTUD5, OXA1L, OXR1, P2RX5, P4HB, P4HTM, PA2G4, PABPC1, PABPC4, PABPN1, PACSIN2, PAFAH1B1, PAG1, PAIP2, PAIP2B, PAK2, PALM2AKAP2, PAPOLA, PARK7, PARP1, PARP15, PARVG, PAX5, PAXX, PBXIP1, PCBP1, PCBP2, PCDH9, PCED1B, PCIF1, PCLAF, PCMT1, PCNA, PCSK1N, PDCD10, PDCD2, PDCD6, PDCD6IP, PDCL3, PDE4B, PDE4D, PDIA3, PDIA4, PDIA6, PDK1, PDLIM1, PDLIM2, PDLIM3, PEA15, PEBP1, PEF1, PELI1, PERP, PEX2, PFDN5, PFKL, PFKP, PFN1, PGAM1, PGK1, PGLS, PHB2, PHF1, PHF11, PHF19, PHF20, PHF5A, PHGDH, PHLDA1, PHPT1, PHTF2, PHYKPL, PIGT, PIK3AP1, PIK3CD, PIK3IP1, PIK3R1, PIKFYVE, PIM1, PIM2, PIM3, PIN1, PIN4, PKIG, PKM, PKMYT1, PLAAT3, PLAAT4, PLAC8, PLD3, PLD4, PLEC, PLEKHA2, PLEKHF2, PLEKHG1, PLEKHJ1, PLIN2, PLK1, PLK2, PLK3, PLOD3, PLP2, PLPP5, PLSCR3, PMAIP1, PMF1, PMVK, PNISR, PNPLA8, PNRC2, POLD4, POLDIP2, POLDIP3, POLE3, POLE4, POLR1D, POLR1H, POLR2A, POLR2B, POLR2C, POLR2E, POLR2F, POLR2G, POLR3GL, POMP, POU2AF1, PPCDC, PPDPF, PPIA, PPIB, PPIH, PPIL4, PPM1B, PPM1G, PPM1K, PPP1CA, PPP1CB, PPP1R10, PPP1R12A, PPP1R14A, PPP1R15A, PPP1R16B, PPP1R18, PPP1R2, PPP2R1A, PPP2R5C, PPP4C, PPP6C, PPP6R2, PRDM1, PRDM2, PRDX1, PRDX3, PRDX4, PRDX5, PRDX6, PRELID1, PRELID3B, PREX1, PRF1, PRKAR1A, PRKCB, PRKCH, PRKCSH, PRKD3, PRKDC, PRKX, PRMT2, PRNP, PRP4K, PRPF38A, PRPF40A, PRPF6, PRPF8, PRPSAP2, PRR13, PRRC2C, PSAP, PSIP1, PSMA1, PSMA2, PSMA4, PSMA5, PSMA6, PSMA7, PSMB10, PSMB2, PSMB3, PSMB6, PSMB8, PSMB9, PSMC5, PSMD11, PSMD13, PSMD8, PSMD9, PSME1, PSME2, PSMG2, PSPC1, PSTPIP1, PTBP1, PTBP3, PTCH2, PTDSS1, PTGER4, PTK2B, PTMA, PTP4A2, PTP4A3, PTPN11, PTPN22, PTPRA, PTPRC, PTPRCAP, PTPRE, PTRHD1, PTTG1, PUF60, PWP1, PXDN, PXK, PXN, PYCARD, PYCR1, QPCT, QPRT, QRSL1, QTRT1, R3HDM4, RAB11A, RAB1B, RAB29, RAB37, RAB4A, RAB4B, RAB5C, RAB5IF, RAB8B, RABAC1, RABEP1, RAC1, RAC2, RACK1, RAD21, RAD51, RAD51C, RALA, RALGPS2, RALY, RAN, RANBP1, RANGRF, RAP1A, RAP1B, RAP1GDS1, RAPGEF2, RARA, RASD1, RASGRP2, RASGRP3, RASSF1, RASSF2, RASSF5, RASSF6, RB1, RB1CC1, RBBP4, RBBP7, RBBP8, RBCK1, RBL2, RBM17, RBM23, RBM25, RBM3, RBM38, RBM39, RBM8A, RBMS1, RBMX, RBX1, RCAN3, RCN1, RCSD1, RECQL, REL, RELL1, RELT, RESF1, REST, REX1BD, REXO2, RFC2, RFC4, RFTN1, RFX5, RGCC, RGS1, RGS10, RGS16, RGS19, RGS2, RHOA, RHOB, RHOF, RHOG, RHOH, RHOT2, RIC8A, RILPL2, RIN3, RIOK1, RIPOR1, RIPOR2, RLIM, RNASEH2B, RNASEK, RNF11, RNF125, RNF13, RNF138, RNF145, RNF149, RNF166, RNF167, RNF187, RNF213, RNF41, RNGTT, RNMT, RNPEP, RNPS1, ROCK1, RPA1, RPA2, RPA3, RPAIN, RPF1, RPIA, RPL10, RPL10A, RPL11, RPL12, RPL13, RPL13A, RPL14, RPL15, RPL17, RPL18, RPL18A, RPL19, RPL21, RPL22, RPL23, RPL23A, RPL26, RPL27, RPL27A, RPL28, RPL29, RPL3, RPL30, RPL31, RPL32, RPL34, RPL35A, RPL36A, RPL36AL, RPL37, RPL37A, RPL38, RPL39, RPL4, RPL41, RPL5, RPL6, RPL7, RPL9, RPLP0, RPLP2, RPN1, RPN2, RPS11, RPS12, RPS13, RPS15A, RPS16, RPS19, RPS2, RPS20, RPS21, RPS23, RPS24, RPS25, RPS26, RPS27, RPS27A, RPS28, RPS29, RPS3, RPS3A, RPS4X, RPS4Y1, RPS6, RPS6KA1, RPS7, RPS8, RPS9, RPSA, RRAS2, RRBP1, RRM1, RRM2, RRP12, RRP7A, RSRC2, RSU1, RTCB, RTF2, RTRAF, RUBCNL, RUNX3, RWDD1, S100A10, S100A11, S100A4, S100A6, S1PR1, S1PR4, SAE1, SAMD3, SAMD9, SAMHD1, SAMM50, SAP18, SAR1B, SARAF, SARNP, SASH3, SATB1, SCAF11, SCAF4, SCAMP5, SCAND1, SCARB2, SCML4, SCNM1, SCNN1B, SCP2, SDC1, SDCBP, SDF2L1, SDHAF2, SDHC, SEC11C, SEC14L1, SEC24D, SEC61A1, SEC61B, SEC62, SECISBP2L, SEL1L, SELENOF, SELENOH, SELENOK, SELENOM, SELENOO, SELENOS, SELENOW, SELL, SEM1, SEPTIN1, SEPTIN10, SEPTIN2, SEPTIN6, SEPTIN7, SEPTIN9, SERBP1, SERP1, SERPINB1, SERTAD1, SESN1, SESTD1, SET, SETD2, SF1, SF3A1, SF3A2, SF3A3, SF3B1, SF3B2, SF3B4, SF3B6, SFPQ, SFT2D2, SFXN1, SH2B2, SH2D1A, SH2D2A, SH3BGRL, SH3BGRL3, SH3BP1, SH3BP5, SH3KBP1, SHISA5, SHKBP1, SHOC2, SIAH2, SIGIRR, SIGMAR1, SIL1, SINHCAF, SIPA1, SIRAL2, SIRPG, SIRT2, SIT1, SIVA1, SKA2, SKAP1, SKAP2, SKP1, SLA, SLA2, SLAMF7, SLBP, SLC1A4, SLC1A5, SLC22A17, SLC25A11, SLC25A3, SLC25A4, SLC25A5, SLC25A6, SLC2A1, SLC2A3, SLC38A1, SLC43A3, SLC44A1, SLC44A2, SLC4A7, SLC50A1, SLC75A1, SLC7A5, SLC9A7, SLTM, SMAD3, SMAP1, SMARCB1, SMARCC1, SMARCD1, SMARCE1, SMC1A, SMC2, SMC3, SMCHD1, SMDT1, SMIM14, SMOC1, SMS, SNAPIN, SND1, SNN, SNRNP25, SNRNP40, SNRPA, SNRPA1, SNRPB, SNRPB2, SNRPC, SNRPD1, SNRPD2, SNRPD3, SNRPE, SNRPF, SNRPG, SNU13, SNW1, SNX10, SNX17, SNX2, SNX20, SNX3, SNX6, SNX9, SOCS1, SOD2, SON, SORL1, SOX4, SP100, SP110, SP140L, SPAG4, SPAG7, SPATA13, SPATS2, SPCS1, SPCS2, SPCS3, SPI1, SPIB, SPINT2, SPOCK2, SPON2, SPPL2A, SPRING1, SPTBN1, SQSTM1, SREK1, SRGN, SRP14, SRP9, SRPK2, SRPRB, SRRM1, SRRM2, SRRT, SRSF1, SRSF10, SRSF11, SRSF2, SRSF3, SRSF4, SRSF5, SRSF7, SRSF9, SS18L2, SSB, SSBP2, SSBP4, SSH2, SSNA1, SSR3, SSR4, SSRP1, ST13, ST3GAL1, ST3GAL6, ST6GAL1, STAG2, STARD3NL, STAT1, STAT3, STAT5A, STAT6, STK17B, STK38, STK4, STMN1, STMP1, STRAP, STT3A, STX10, STX11, STX7, STX8, SUGT1, SULF2, SULT1A1, SUMO1, SUMO2, SUMO3, SUN2, SUPT16H, SUPT4H1, SURF1, SURF4, SVBP, SVIP, SWAP70, SYF2, SYK, SYNCRIP, SYNE1, SYNE2, SYNRG, SYPL1, SYT1, SYTL1, SYTL3, SZRD1, TACC1, TACC3, TAF11, TAF15, TAGAP, TAGLN2, TALDO1, TANK, TAOK3, TAP1, TAX1BP3, TBC1D1, TBC1D10C, TBCA, TBCB, TBCEL, TBPL1, TCEA1, TCEA2, TCEAL3, TCERG1, TCF19, TCF25, TCF3, TCL1A, TCP1, TDG, TECR, TENT5C, TERF1, TERF2IP, TESC, TESPA1, TFDP1, TFDP2, TGFB1, TGFBR2, TGIF1, THOC6, THOC7, THRAP3, TIAL1, TIGAR, TIMP1, TINF2, TIPARP, TIPRL, TK1, TKT, TLE1, TLE3, TLE4, TLE5, TLN1, TM9SF2, TMA7, TMBIM6, TMED10, TMED3, TMED9, TMEM106C, TMEM123, TMEM131L, TMEM140, TMEM147, TMEM14B, TMEM156, TMEM160, TMEM183A, TMEM205, TMEM243, TMEM256, TMEM258, TMEM39A, TMEM50A, TMEM59, TMF1, TMOD3, TMPO, TMSB10, TMSB4X, TMX1, TNFAIP3, TNFRSF13B, TNFRSF14, TNFRSF17, TNFRSF1B, TNFSF13B, TNIK, TNIP2, TNRC6B, TNS3, TOMM22, TOMM6, TOMM7, TOP2A, TOP2B, TOPBP1, TOX2, TP53BP1, TP53I13, TP53INP1, TPD52, TPGS2, TPI1, TPM3, TPM4, TPR, TPST2, TPT1, TPX2, TRA2A, TRABD, TRAF3IP3, TRAF4, TRAF7, TRAM2, TRAPPC1, TRIB1, TRIB2, TRIM22, TRIM38, TRIM44, TRIM69, TRIR, TSC22D3, TSC22D4, TSEN54, TSPAN13, TSPAN14, TSPO, TSPYL2, TSR2, TSTD1, TTC39C, TTC7A, TTLL7, TTN, TUBA1A, TUBA1B, TUBB, TUBB4B, TUBB6, TUFM, TUT4, TWF2, TXNDC11, TXNDC15, TXNDC17, TXNDC5, TXNIP, TYMP, TYMS, U2AF2, UAP1, UBA2, UBA52, UBAC2, UBALD2, UBB, UBC, UBE2A, UBE2C, UBE2D2, UBE2D3, UBE2F, UBE2H, UBE2I, UBE2J1, UBE2L3, UBE2N, UBE2QL1, UBE2V1, UBE2V2, UBE3A, UBN1, UBTF, UBXN1, UCHL1, UCP2, UFC1, UFD1, UGP2, UHRF1, UHRF2, UNC119, UNC93B1, UPF3A, UQCR10, UQCRB, UQCRC1, UQCRFS1, URM1, USB1, USP1, USP10, USP15, USP16, USP24, USP9Y, UTP3, UTRN, UTY, UVRAG, UXT, VAMP2, VAMP5, VAMP8, VARS1, VASP, VCP, VDAC1, VDAC3, VHL, VKORC1, VMA22, VMP1, VPREB3, VPS13C, VPS29, VPS35, VRK1, VTA1, WARS1, WAS, WASF1, WASF2, WASHC4, WBP11, WDR1, WDR74, WDR77, WHR1, WIPI1, WNT10A, WSB1, XBP1, XPO4, XRCC5, XRCC6, XRN2, XRRA1, YBX1, YBX3, YDJC, YEATS4, YTHDC1, YWHAB, YWHAE, YWHAH, YWHAQ, YWHAZ, ZAP70, ZBP1, ZBTB1, ZBTB20, ZBTB24, ZBTB38, ZBTB43, ZC3H15, ZC3HAV1, ZCCHC10, ZCCHC7, ZDHHC7, ZEB2, ZFAND5, ZFP36, ZFP36L2, ZFTRAF1, ZNF106, ZNF165, ZNF207, ZNF217, ZNF22, ZNF250, ZNF331, ZNF394, ZNF428, ZNF714, ZNF791, ZNF800, ZNF836, ZNRD2, ZWINT, ZYX
